Paper: PMC4621929
Source: Rummagene, which extracts columns of genes from supplementary tables. Genes are given as human symbols even where the study used another organism, and not in the table's order.

Column: 12920_2015_144_MOESM1_ESM.xlsx-查询1-Genes
Genes (200): A2M, AARS2, ABCA8, ABCB1, ABCC2, ADAMTS18, ADAP1, ADCY7, ADGRA3, AEBP1, AHNAK2, ALG12, ANXA4, APCDD1, AQP8, ASB4, ATG2B, ATG9B, ATPSCKMT, BAHCC1, BCORL1, BIRC6, BSND, C1QBP, C2orf78, C4orf17, C7, C8G, CACHD1, CALHM3, CBLB, CCDC39, CCDC73, CCDC8, CD226, CDX4, CEBPZ, CELSR1, CEP135, CERK, CFAP206, CGAS, CHMP4C, CILP, CMYA5, CNGB1, COL1A1, COL28A1, COL5A1, CRAMP1, CRYBG2, DAW1, DHX37, DNAH11, DNAH17, DQX1, DSCAML1, DSEL, DSPP, DST, E4F1, ELP4, EME2, ENPP7, EP300, EPS8, ESR1, ETV2, F13A1, FAHD2B, FBN3, FCRL3, FGD1, FSIP2, GBP2, GCN1, GP9, GPRIN3, GRIN3B, GSS, GTF3C1, GTSE1, H6PD, HOXB7, HRNR, IFIT1B, IFT57, IGFN1, IL4R, INTS1, INTS8, IRAK2, JAK1, KATNB1, KCNG4, KDM5B, KLHDC7B, KLHL17, KLHL21, KLHL31, KLHL34, KPNA5, LAMA5, LARS1, LCT, LMAN1, LMAN2, LOXL4, LPCAT1, LRRK1, LRTM3, MAGI2, MAN2B2, MAST2, MCM6, MGAT4C, MIA3, MMEL1, MRC2, MUC16, MYO6, MYOM3, NADSYN1, NLRP11, NR5A1, OR10G2, OR2B6, OR4D6, OR5T2, PAAF1, PASD1, PCARE, PIK3C2A, PIK3C2B, PIK3CG, PITX1, POLDIP2, PON1, PPL, PPRC1, PROB1, PRR14, QSER1, RAI1, RANBP2, RASAL3, RBM44, REM2, RHO, RIPK4, ROCK1, ROR1, RSAD2, SACK1H, SAMD5, SDK1, SEMA6A, SEPTIN4, SKOR1, SLC38A2, SLC38A8, SLC7A13, SLC9A3, SLC9A8, SLCO4C1, SMPD2, SPAG17, ST18, STK11IP, STRAP, SUSD2, SYT16, TACC3, TACR1, TMEM156, TMEM94, TNXB, TOX4, TRABD2A, TRPV3, TSPAN12, TSPYL5, USP29, USP36, USP45, VWA3A, VWA5B1, VWCE, XPO5, YAE1, ZCCHC14, ZNF134, ZNF480, ZNF496, ZNF560, ZNF564, ZNF606, ZNF704, ZNF804B, ZNF880

Column: 12920_2015_Article_144.nxml--Gene_s
Caption: The most highly ranked SNPs associated with genes are presented in Table **2**  Highly ranked SNPs associated with BSSCTHRBM44LARSHNRNPABADAMTS2F13A1TNXBADAP1PIK3CGGCN1L1NGDNAHNAK2ACANPRR14DSELRASAL3ETV2DERL3CELSR1KLHL34MUM1L1BCORL1EP300
Genes (23): ACAN, ADAMTS2, ADAP1, AHNAK2, BCORL1, CELSR1, CTH, DERL3, DSEL, EP300, ETV2, F13A1, GCN1, HNRNPAB, KLHL34, LARS1, NGDN, PIK3CG, PRR14, PWWP3B, RASAL3, RBM44, TNXB
